Paper: PMC12384644
Source: Rummagene, which extracts columns of genes from supplementary tables. Genes are given as human symbols even where the study used another organism, and not in the table's order.

Column: cancers-17-02632.nxml-Table_3-Studied_Biomarker_s
Genes (5): APC IGFBP3 RASSF1 SFRP1 SFRP2
